Paper: PMC3324666
Source: Rummagene, which extracts columns of genes from supplementary tables. Genes are given as human symbols even where the study used another organism, and not in the table's order.

Column: v1.xml-Table_1-Unnamed_1; v1.xml-Table_2-Unnamed_1
Genes (12): IRF5 FCGR2A MBL2 CTLA4 TNFSF4 STAT4 ITGAM PXK PTPN22 BANK1 IL21 PDCD1
